Paper: PMC3915298
Source: Rummagene, which extracts columns of genes from supplementary tables. Genes are given as human symbols even where the study used another organism, and not in the table's order.

Column: v1.xml-Table_1-Gene
Genes (9): DRD2, HTR3A, CYP2D6, CHRM3, ABCB1, COMT, HTR3B, UGT2B7, OPRM1
